Paper: PMC9925242
Gene lists read by software from the paper's tables and supplementary files (Rummagene). Names were converted to human gene symbols, whatever the organism studied; row order is not kept.

Column: JEPH2023-8405945.nxml--Gene_symbol
Caption: were found to be upregulated in ccRCC tissues compared with paired tumor-free kidney tissues (**Table 1**)  A total of 22 genes with degree values not less than 50 were deemed as hub genes related to ccRCC, and they were found to be upregulated in ccRCC tissues compared with paired tumor-free kidney tissuesCD8ACEP55CENPFTYROBPBIRC5TPX2CDC45NUSAP1DLGAP5ITGB2MELKBUB1CCNB2CCNA2CD4KIF20APTPRCCDCA8ASPMITGAMBUB1BKIF2C
Genes (22): CDCA8, ITGAM, CENPF, BUB1, CD8A, BUB1B, CEP55, ASPM, DLGAP5, CCNB2, PTPRC, NUSAP1, TYROBP, KIF2C, TPX2, ITGB2, KIF20A, CDC45, CD4, MELK, BIRC5, CCNA2
